Gene lists read by software from the paper's tables and supplementary files (Rummagene). Names were converted to human gene symbols, whatever the organism studied; row order is not kept.

Genes (9): CELF3 CRNN FLG FLG2 HRNR LCE5A MRPL9 SNX27 TCHH
Column: pone.0261026.s008.xlsx-Лист1-Unnamed_8
Caption: SNPs of the five AD risk loci affected mRNA transcript abundance of twelve genes (**S8 Table**)  eQTL values of SNPs in high LD (r2≥0.80) with the AD-associated polymorphisms FLG gene.(XLSX)  Click here for additional data file

Genes (12): CRNN FLG FLG2 HRNR LCE5A LINGO4 MRPL9 SELENBP1 SNX27 SPRR1B TCHH THEM4
Column: pone.0261026.s006.xls-Suppl_table_6-Unnamed_1
Caption: risk SNPs were expression quantitative trait loci associated with transcription of 16 target genes (**S6 Table**)  The eQTL effects of the AD-associated SNPs FLG gene in various tissues/organs.(XLS)  Click here for additional data file

Paper: PMC8659355
